Paper: PMC6127343
Source: Rummagene, which extracts columns of genes from supplementary tables. Genes are given as human symbols even where the study used another organism, and not in the table's order.

Column: 41467_2018_5808_MOESM4_ESM.docx-1-Supplementary_Table_2_Primer_used_to_amplify_the_human_transcripts_or_genome_DNA_during_PCR_Related_to_Experimental_Procedures
Caption: Supplementary Information
Genes (6): LMNB1, GAPDH, IL6, CXCL8, LMNA, NES
